Paper: PMC11000412
Source: Rummagene, which extracts columns of genes from supplementary tables. Genes are given as human symbols even where the study used another organism, and not in the table's order.

Column: 12964_2024_1584_MOESM1_ESM.xlsx-Table_S1-Table_S1_Up_down-regulated_proteins_in_exosomes_isolated_from_SAL-treated_cells
Genes (1118): UACA, F11R, LYPLAL1, S100P, SHC1, NPEPPS, MYH10, ASRGL1, ANO6, IRGQ, SHROOM2, INCENP, STRAP, NKX3-1, EPB41L4B, MFGE8, LRRFIP2, SERPINB6, LAP3, SPINT1, RSU1, MAPRE1, COTL1, TAOK2, AGRN, ACY1, PAICS, PKP2, SBDS, ERBB3, GRK6, NME2, ARHGAP18, SMOC2, NAPG, TWF2, PAK4, DPP3, EIF2S1, ENAH, SDCBP2, MTAP, AP2M1, PARVB, MTMR1, PPP1R12A, SNX18, LPP, AACS, IFNGR1, AHCYL1, THTPA, WDR20, CLTC, SRC, GET3, YWHAZ, SLC16A3, RAB8A, USP15, GPC3, HEBP2, PLXNB2, PFKFB2, LIMCH1, DBNL, CBARP, MTCL2, UBXN6, ACO1, SNAP23, BKGD, MME, FGD4, EIF4B, PTPRM, PABPC4, STK24, PRDX1, PSMD3, CD99, PXN, EXOC5, USO1, KIF1A, SLC9A2, IQGAP1, AP2A2, PTPRA, PNPO, UNC45A, CC2D1A, BICD2, TMPRSS2, ITSN1, ARVCF, PMM2, NF1, LRRC47, PFKP, ARPC4, PROSER2, LYPLA2, XRCC6, CDC42EP4, EZR, SLC9A1, STX3, KPNA6, PFDN2, IREB2, LRRFIP1, SYTL4, ELOC, BCL10, YARS1, MYH9, ISG15, PDXK, ANXA4, JAK2, RAB13, SH3BGRL3, GDI2, TKT, OSBP, MEAK7, PSMD11, PSMC3, APLP2, DNAJB1, SNX5, FAM177A1, GRHPR, SHMT1, DOCK9, STEAP2, SLC38A2, RRAS2, PSMD6, DYNC1I2, TPM1, ANXA7, CCT8, ELMO3, MMP15, ARF4, STAP2, ADAM10, ROBO1, PGD, PMVK, PRDX5, GCN1, RPS6KA1, UBL3, LACTB2, RAB12, KDF1, AGAP3, ATP6V1F, EIF2S3, PLIN3, WIPF2, REPS1, NHSL3, ARRB1, FRK, ARPC5L, CAST, RUVBL2, CDK5, LARP1, STIP1, CCT6A, LCP1, CARS1, PLS3, VPS37A, SLC4A7, TOLLIP, NIT2, USP7, MBP, EDF1, CDV3, TYK2, CSNK1G3, CYRIB, MARK2, FAH, RABGGTA, SNX9, SMPDL3B, PALS1, BTN2A1, TLN1, ARHGAP12, TOM1L2, ARHGAP1, SNAP29, KCTD10, ATP6V1B2, RPS6KA3, ARL3, EIF4H, SLC2A1, GPRIN1, MPZL1, RNPEP, STK10, LTA4H, GAPDH, CYFIP1, CAPZA1, SLC16A1, CTPS1, DBI, CAPZA2, LRRC57, CERT1, KIF20A, TAX1BP3, JPT1, RSPRY1, MGRN1, CAB39, GLTP, AK1, PACSIN1, PRDX6, ARHGAP28, HSPH1, CUL5, PITPNB, PGAM1, APP, PTPN11, ARHGAP6, CPNE1, UBE2L3, NUMB, SUB1, BAIAP2, PDLIM7, SKP1, PSMF1, ZC3HAV1, RAB10, GSK3B, UAP1L1, ITGA5, TARS1, XPNPEP1, FRMD8, PFDN6, PTGR1, NECTIN2, COPS8, H4C1, PCMT1, LRRC40, SLC4A2, CTNND1, SPR, ZPR1, RAB27A, ETF1, SCFD1, GSTO1, ALDOA, CUL3, CSTB, ATP6V0D1, MLPH, STXBP2, FLOT2, HPCAL1, NEDD4L, CSDE1, PLAA, LAMB1, EPHX2, ULBP2, NSFL1C, PIP5K1A, PSMC1, ACP1, SMS, AASDHPPT, LSR, ITCH, BMPR1A, RAB5A, PPP1CB, LASP1, THOP1, ROCK1, PSEN1, TPD52L2, WASF2, PLP1, RHBDF1, CNOT12, MYO1C, EPB41L2, MINK1, MFAP3L, BIN1, CDC37, HAGH, KIF5B, AKT2, PACSIN2, NAPA, PARP1, PLEKHN1, PPP1R9B, CLTB, YBX1, PLEKHA7, PSMD1, MARK3, WDR1, NUDC, ALDH9A1, FLII, NSF, EPB41L5, DIP2A, CORO1B, RHEB, PHACTR4, RAB8B, PTPRJ, DCUN1D3, VCP, PDCD10, LMNB1, AKR7A2, ARHGEF16, ADAM9, RAB11FIP1, IGBP1, CSNK1A1, CFL2, EEF2, RAC1, CTNNA1, ENPP1, TUBG1, LDHB, TPI1, TSLIG3A, TNIK, PDLIM1, MICAL1, SPAG9, TAOK3, RDX, PALM, PRKACB, RHPN2, GIT1, SNTB2, ABI1, DTNB, PRKAR1A, UAP1, NF2, COMT, HARS1, GGCT, GRTP1, LDHA, NT5DC1, TOP1, AKT1S1, MAP2K1, EPB41L3, SORD, CLIC4, EIF2A, TXN, RAB11B, CUL4A, AP1B1, GABARAPL2, ARPC1B, PPP3CA, CDC42BPB, FKBP4, GSPT1, CLIP1, GNPNAT1, FKBP1A, DDX21, TST, TJP1, RAP2C, HSPA4, SLC12A2, BICD1, EEA1, HYCC2, LRATD2, EXOC6, HOMER3, GMPPA, SDK1, ASNS, EPS15, PPME1, ERBIN, RAI14, VPS26A, RAB9A, HBS1L, TXNRD1, ARFGAP3, GOLM1, CCT4, ENDOD1, ENSA, MAPK1, EXOC1, EEF1A2, DOP1B, PABPC1, PYM1, PCYT2, CAP2, MAT2A, NOTCH1, EIF1, HIP1R, WBP2, EIF3J, PLEKHA5, CSNK1G2, NPM1, SYAP1, EPPK1, EFHD2, CDC42BPG, TJP2, PSMC2, MYO1B, HDLBP, SCYL1, RAN, ABCC4, SH2D4A, MIEN1, ACTR3, OCRL, COL5A1, TTLL12, ERBB2, TBC1D10B, PAK2, DLG5, PIN1, PTPRG, JAG1, PEBP1, IGF2R, PI4KA, IMPA1, C1orf226, VANGL1, OSTF1, PCDH1, EXOC3, ACTN1, HINT3, NAMPT, ALDOC, IDH1, IGFBP2, TBCE, PRPS1, DOCK5, LRSAM1, FKBP3, IQGAP2, SH3GLB2, VPS26B, MDH1, CTTN, CDH1, VPS29, STX2, SRGAP2, PRDX2, CD2AP, KIAA1217, PLCB3, COASY, SACK1F, HDAC6, MTHFD1, YWHAQ, HRAS, CDC42, NOTCH2, HSPB1, FLNB, EPB41L1, PIK3R2, TAOK1, ACSL1, BPNT1, GRB2, CNP, ARHGAP17, TBC1D10A, SNX6, CRKL, ACSL4, KPNB1, ZDHHC5, CSK, PTPRF, CCDC6, DIP2B, DNAJB2, TCP1, RAD23B, STXBP3, DDX1, HID1, GMPPB, COPS4, DCTN1, RAB1B, NDRG1, USP14, PLCG1, CNNM2, GNAI1, OTUD7B, CEMIP2, MARCKS, EIF2S2, SLC39A10, FLNA, CCDC85C, CHMP4A, PDPK1, SLC12A7, JUP, DIP2C, ARPC2, SDC4, FASN, NUDT9, GLIPR2, KCNMA1, PRKCD, SLC44A1, DLG1, PPFIA1, CHMP4B, DOCK7, CHMP6, CTNNB1, DNM2, PPP1R16A, BAG5, PPP1R2, EHD3, PTP4A1, DLG3, HMGCS1, LAMB2, CCT7, DNAJA1, CDCP1, CZIB, VAT1, GFPT1, PEX19, MTUS1, DYNC1LI1, ITGAV, NQO1, CAPZB, LLGL1, EFR3A, EEPD1, HSP90AA1, GIPC1, KHDRBS1, AARS1, H2AX, PPFIA2, CCNYL1, ABL1, ZDHHC20, AARSD1, MYO6, SHROOM3, PRKAR2A, REPS2, PFKL, BMPR2, PRKAA1, TFPI, PLCB1, HEBP1, STEAP4, UGDH, SLC15A2, CDC42BPA, CAND1, EGFR, MERTK, PARVA, CSRP1, PCBD1, STX4, TKFC, PSMC4, GSS, ATP6V1D, PFDN5, DOCK1, TMOD3, PDLIM5, PHLDB3, STK26, PGM1, SLC44A2, ATP6V1A, CAPN5, GBE1, CLIC1, AIP, CADM4, GPX4, RWDD1, LAMA5, PPP1CA, OLA1, MAT2B, ACTR2, TNFRSF10B, PAFAH1B1, AP2A1, CLDND1, QDPR, EXOC8, AKT1, SNX12, CRK, SPTAN1, KRT18, NRDC, RBBP4, TAGLN2, SUGT1, USP46, NTPCR, UGP2, ARPC1A, STK25, TTC7B, RABEP2, CD46, SLC5A6, AP2B1, UBA6, DST, YKT6, RAB14, GGT1, PLXNA1, STC2, PTPN13, EHBP1, FARP2, CBX3, TRNT1, APPL1, TRIM25, PIP4K2C, SRGAP1, SND1, GPI, CUL2, PKN2, VASP, PPM1A, WASL, EPS8L2, RASA2, RHOA, ATP11C, ILK, CHORDC1, BZW1, TWF1, DDI2, PSD3, PIP4K2B, ARHGAP5, NHLRC2, IFT27, TES, UTRN, DFFA, PAWR, PLEC, LAD1, ADH5, PPP5C, RAB5C, APPL2, MAP4K4, RPS28, HOOK1, TOM1, ATIC, PPP2R1A, RPS19, AHCY, PARD6B, NHERF2, ENO1, RIPOR1, CSNK1G1, NCKAP1, FAM89B, ATP11A, SNX2, C1orf116, LAMC1, MPDZ, SPECC1, PREP, WDR44, DDX6, EPB41, ATP6V1H, GNAI3, PBDC1, RHOB, USP54, PHLDA2, PARK7, EXOC7, SYT4, PNP, GRK2, EXOC4, RHOU, UBQLN1, PGK1, EPN1, SLC35F2, ADAM17, AZGP1, SH3BGRL, OXSR1, ACLY, TBCB, RARS1, TPM4, ARPC5, DDX19A, ARCN1, UBE2M, DCTN2, NUCKS1, MICALL2, ADSS2, PLPP1, NEO1, CNDP2, PPP2R5A, UBE2Z, GLO1, KCNN2, APEH, VPS35, ABCC1, BAG3, TRIOBP, MAP2K2, PPP1R7, SPRYD7, STUB1, AFDN, EHD1, PDCD6IP, NPTN, GNB2, DARS1, HSP90AB1, CCM2, SPTBN2, HNRNPD, TBCA, HSPA8, ESD, CALD1, MACROH2A1, CBR1, BRK1, AP1M2, DAAM1, IDE, EIF4E, IDI1, EPN2, FKBP5, BLVRA, CAPN1, YWHAE, IGF1R, DNAJA2, WDR48, EIF4G1, MPP7, FN1, STAMBP, RAB7A, RHOG, STEAP1, PACSIN3, STK38, GOT1, SSB, NHERF1, ARHGAP35, PPFIBP1, TMEM79, TPT1, MYO1D, MAPK3, NOS1AP, PCBP2, MICALL1, ZYX, STAT3, NUCLEOLIN, HYCC1, DLGAP4, YWHAG, PTPA, PPFIBP2, PSMA5, DTX2, NCDN, MAP2K4, ANXA6, SI, CAMK2G, MYO9B, SLC30A1, SH3PXD2B, HSPG2, EPHA7, DSTN, EHD4, TFG, NUDT5, WWP1, LDLRAP1, RAB4A, RANGAP1, BCR, PPP2R5C, LTBR, C1orf198, METTL26, C2CD5, GPRC5B, UBA1, RAB35, ACTN4, ACAT2, SRM, CALM1, SET, MARVELD2, DBN1, PPP2R5E, AAMDC, UCHL3, ARHGEF7, WARS1, KRAS, RAB22A, DYNLRB1, PTPN6, PRR15L, STAT1, ATP1B3, ADSL, BASP1, RAB21, ADD1, RRAS, MAGI1, UBTD2, TANC1, ADAMTS1, SDCBP, PFN1, GNAS, LAMA3, CAB39L, CMBL, MSN, GDI1, CCT5, NHSL1, CCT3, CCDC124, EEF1G, TXNL1, NEK9, ATXN10, PYGB, CDK14, SYT7, HOMER2, SLK, FOLH1, BLVRB, WASF3, VAMP8, DUSP3, G6PD, CC2D1B, PICALM, EPN3, NID1, HINT1, SLC26A2, ATP8B1, ME1, TXNDC9, LANCL1, H1-4, ROCK2, MCF2L, EXOC6B, USP6NL, PPCS, SPAG1, RAB18, PIR, DAG1, CD9, CSNK2A1, RALBP1, AKR1A1, ADD3, SH3BP4, OCLN, PKP3, HMBS, RAD23A, EHBP1L1, PRSS8, MPP2, CKB, CMPK1, UBE2G1, THRAP3, COBL, COPZ1, MPI, DNAJC7, PATJ, SOD1, SHANK2, ARF6, FLOT1, EIF3I, PGM2, PPIL3, SNX3, DYNC1H1, CAP1, ERC1, UBE2N, ITGA6, MYG1, PRPF8, SLC12A6, FRYL, NCS1, C11orf52, CCDC25, HOMER1, PRMT5, AHNAK, CDC50A, ATP1A1, MTMR2, C6orf132, ANK3, DPCD, EXOC2, YES1, H3C15, FH, ANXA5, PPP2CB, DSG2, AHSA1, C2orf76, ABCA7, NOSTRIN, STARD10, LYN, EIF4A1, NRAS, RP2, UBE2V1, SCRIB, LLGL2, KLC2, CFL1, CARMIL1, PGM3, VCL, FNBP1L, ARPC3, DDAH1, VWA1, MACF1, GLRX3, RAB5B, PPP2R1B, CACYBP, MICAL3, COL18A1, CHP1, STXBP1, PDE12, COPB1, DNM1L, LIMA1, ATP6V1E1, STK39, PDCD5, EPS15L1, NCK1, SH3GL1, ADIPOR1, CASK, SNX1, PSMD2, PEA15, TXLNA, INSR, COBLL1, ACSS2, CPNE3, NIBAN2, SLC1A5, PACS1, NARS1, LUZP2, RHOC, ADI1, GNB1, CKAP5, GPR158, FAM171A1, RAB2A, WWP2, MTOR, ACOT7, RALA, RALB, GPRC5C, EIF5B, GSTM3, CNNM4, ATP7A, PKM, GART, AAK1, KLC1, SELENBP1, RTCB, ATP2B4, CNKSR2, PDAP1, CIAPIN1, CARHSP1, KIF13B, GLOD4, USP5, BAIAP2L1, DDT, DIAPH1, MALT1, IGSF8, AHCYL2, SLC44A4, PSD4, ATP2B1, SHTN1, PPA1, GSR, ARHGDIA, CSTA, TPD52, PKN1, C1orf21, BCAS1

Column: 12964_2024_1584_MOESM1_ESM.xlsx-Table_S2-Table_S2_Up_down-regulated_proteins_in_exosomes_isolated_from_Enz-treated_cells
Genes (192): RAB1B, AKT1, STK39, ST14, INPP5A, SLC4A4, MARCKSL1, HSPB1, DSG1, ADAM22, PAK2, ATP1A3, ROBO1, EPS15, DPP3, PTPRF, PDCD6IP, HNRNPD, GNB1, USP5, CSDE1, DYNLRB1, VPS37A, PLEC, FKBP4, ANK3, HSPH1, ANXA6, HSPG2, MBP, CLSTN1, RPS2, ATP1A1, STAM2, PLCB3, EPB41L1, ATP2B1, RABEP2, FLNA, CC2D1B, RAB10, LAMA3, DLG1, ADAM10, APOB, GAPDH, BCHE, RPL7A, ADAMTS1, TXN, NSF, RPS11, PLP1, EPB41, SDF4, SLC12A2, MARVELD2, NCAM2, DIP2C, OGN, RPS3A, OCLN, SNAP23, FLOT1, EXOC2, NHSL3, CTSH, STXBP3, NAMPT, STAM, EPN3, NEO1, HSPA4, MYO6, SLC44A1, MME, CHMP4B, SLC9A1, ZDHHC5, EXOC1, S100A9, HGS, PPFIBP2, ASL, FLOT2, MFGE8, NCK1, CASP14, MYO1B, ERBIN, SLC12A7, UAP1, CNP, FOLH1, EPN1, C1orf116, PPIB, EPB41L2, STOM, RALB, PLIN3, NTPCR, ITGB3, GSS, SH3KBP1, YBX1, PAG1, ATP11A, TMEM51, MICALL2, F11R, H2AX, NUDC, LIMCH1, LSR, C1orf21, MAP4K4, RDX, ASRGL1, PARK7, GRB10, ITGA6, PDCD5, SH3GL1, CTNND1, TARS1, HSP90B1, PACSIN1, ATP1B1, NUDT5, H3C15, PFDN5, NUCB2, NDRG3, RAB11FIP1, SLK, AGRN, RPL4, HSPA5, IQGAP2, DSP, COL1A2, CST3, DEK, PRDX1, GPRIN1, TLN1, STRADB, AK1, BASP1, STIP1, MACF1, SELENBP1, APPL2, PICALM, GDI2, RPS8, COBLL1, ATP7A, ATG3, EPHB3, RAB7A, RPL7, CD82, ADD1, RAB22A, CHP1, IGBP1, AAMDC, PLCB4, CALM1, MACROH2A1, PLXNB2, AIDA, SI, CAP1, GOLM1, GPC3, AHNAK, ITGA2, LASP1, LAMB2, BSG, CD99L2, H4C1, TFG, HSPE1, TRIM25, C6orf132, NUCB1, ADD3, RPS4X

Column: 12964_2024_1584_MOESM1_ESM.xlsx-Table_S3-Unnamed_8
Genes (42): ITGB1, RET, NCSTN, NUP155, KPNA1, NUP50, TUBA1A, SUMO1, TNFAIP3, DYNLL2, ZRANB1, PTPRF, JUN, PTGES3, EPN1, TUBA4A, AP2S1, GNB1, JAK1, LAMTOR2, TNFRSF1A, PLIN3, PIK3R3, TGFBR1, MTNR1B, ACTG1, UBB, DLG4, RPS15, CAV1, GNA13, CDH2, PTCH1, SDC2, PRKCA, CLTA, MAP2K3, RASA1, ATM, ARF5, GORASP2, HABP4

Column: 12964_2024_1584_MOESM1_ESM.xlsx-Table_S4-Unnamed_8
Genes (5): FYN, PTK2, GJA1, GRB2, SYK

Column: 12964_2024_1584_MOESM1_ESM.xlsx-Table_S5-Table_S5_103_common_up-regulated_proteins_in_secreted_LNCaP_exosomes_treated_with_SAL_and_Enz
Genes (15): AAMDC, ADD3, ATP11A, ATP7A, ADAM10, ASRGL1, ATP1A1, C1orf21, ANXA6, AKT1, ATP2B1, ANK3, AK1, ADD1, BASP1

Column: 12964_2024_1584_MOESM1_ESM.xlsx-Table_S5-Unnamed_1
Genes (15): CALM1, DLG1, DYNLRB1, CNP, CSDE1, CAP1, DPP3, EPB41L1, EPB41, CC2D1B, EPB41L2, CTNND1, CHMP4B, DIP2C, CHP1

Column: 12964_2024_1584_MOESM1_ESM.xlsx-Table_S5-Unnamed_2
Genes (14): GOLM1, FLOT2, GDI2, F11R, EPS15, GPRIN1, FKBP4, FLNA, GNB1, EPN1, FLOT1, EPN3, GAPDH, ERBIN

Column: 12964_2024_1584_MOESM1_ESM.xlsx-Table_S5-Unnamed_3
Genes (15): LSR, MBP, GSS, HSPA4, MARVELD2, MAP4K4, MFGE8, LIMCH1, NHSL3, HSPH1, HSPB1, IGBP1, MACF1, ITGA6, LASP1

Column: 12964_2024_1584_MOESM1_ESM.xlsx-Table_S5-Unnamed_4
Genes (15): PFDN5, PLEC, NUDC, PARK7, MME, NCK1, NUDT5, PDCD6IP, PAK2, NAMPT, PACSIN1, NSF, OCLN, PDCD5, PICALM

Column: 12964_2024_1584_MOESM1_ESM.xlsx-Table_S5-Unnamed_5
Genes (15): PLXNB2, RAB22A, RAB7A, RAB10, ROBO1, PLP1, PLIN3, SLC12A7, RALB, SH3GL1, SLC12A2, RAB1B, RDX, SELENBP1, RABEP2

Column: 12964_2024_1584_MOESM1_ESM.xlsx-Table_S5-Unnamed_6
Genes (13): TXN, USP5, TLN1, STXBP3, SLC9A1, TARS1, ZDHHC5, SLK, SNAP23, VPS37A, TFG, TRIM25, STIP1

Column: 12964_2024_1584_MOESM1_ESM.xlsx-Table_S9-Table_S9_83_common_up-regulated_proteins_in_secreted_LNCaP_exosomes_treated_with_SAL_Enz_Dar_or_AA
Genes (15): BASP1, ATP11A, ATP7A, AAMDC, ANXA6, CALM1, ADD1, AKT1, AK1, ADD3, ADAM10, ANK3, ASRGL1, ATP2B1, C1orf21

Column: 12964_2024_1584_MOESM1_ESM.xlsx-Table_S9-Unnamed_1
Genes (15): CNP, DYNLRB1, EPN1, ERBIN, EPS15, EPB41L2, DIP2C, CTNND1, DPP3, CHP1, CHMP4B, DLG1, CAP1, F11R, EPN3

Column: 12964_2024_1584_MOESM1_ESM.xlsx-Table_S9-Unnamed_2
Genes (14): GPRIN1, GNB1, FLOT2, ITGA6, GAPDH, GDI2, HSPH1, NHSL3, FKBP4, GSS, LASP1, FLOT1, HSPB1, FLNA

Column: 12964_2024_1584_MOESM1_ESM.xlsx-Table_S9-Unnamed_3
Genes (15): MME, PFDN5, PLIN3, PACSIN1, MARVELD2, MACF1, NUDT5, NAMPT, OCLN, PLP1, PDCD5, NSF, PLXNB2, MFGE8, PAK2

Column: 12964_2024_1584_MOESM1_ESM.xlsx-Table_S9-Unnamed_4
Genes (15): RAB1B, SLK, SLC12A7, RDX, ROBO1, RAB7A, RALB, SLC12A2, RAB22A, RAB10, SLC9A1, SELENBP1, RABEP2, SNAP23, SH3GL1

Column: 12964_2024_1584_MOESM1_ESM.xlsx-Table_S9-Unnamed_5
Genes (8): ZDHHC5, TFG, TRIM25, VPS37A, STIP1, TARS1, TLN1, STXBP3
